Paper: PMC11576151
Source: Rummagene, which extracts columns of genes from supplementary tables. Genes are given as human symbols even where the study used another organism, and not in the table's order.

Column: BLT-22-464_Supplementary_Content.pdf-0-Gene_name
Genes (29): GCNT2, ABO, RHCE, SLC14A1, BCAM, GYPE, A4GALT, SMIM1, SEMA7A, GATA1, GYPA, KEL, GYPB, KLF1, BSG, CD151, GBGT1, FUT1, AQP3, CD59, B3GALNT1, RHD, SLC29A1, ABCG2, ACKR1, FUT3, RHAG, ICAM4, ABCB6

Column: BLT-22-464_Supplementary_Content.pdf-0-Blood_group_system_name
Genes (17): SLC14A1, ABO, BSG, A4GALT, XG, CD59, CD151, ICAM4, SLC4A1, BCAM, KEL, FUT1, B3GALNT1, SLC29A1, SEMA7A, AQP3, ACHE
